Paper: PMC6530871
Source: Rummagene, which extracts columns of genes from supplementary tables. Genes are given as human symbols even where the study used another organism, and not in the table's order.

Column: ppat.1007467.s005.xlsx-17651_matrix-PROTID
Caption: WT_BoxB_protein list.(XLSX)  Click here for additional data file
Genes (688): HNRNPA0, TSR1, THOC2, MFAP1, CDKN2AIP, HCFC1, COIL, RFC1, CTCF, RPL14, EGFR, EPS15L1, SRFBP1, CBX2, RPL24, SPTBN1, PHF3, TOX4, SCAF1, ABCD3, FUBP3, CHD4, TOP1, SERBP1, HNRNPD, SF3B2, LARP1, UBA2, H2AC1, RANGAP1, NELFE, PDE8A, CCT8, SPTY2D1, PRDX4, CDC5L, LAD1, COL2A1, ENO1, COPB2, CSF2RB, PLRG1, TARDBP, KRT17, PAPOLA, ACIN1, XRCC1, SNX1, ATXN2L, SHMT1, SMNDC1, ETFA, PC, VIM, ATP1A3, SQSTM1, SRSF6, SNRPA1, H1-5, RPRD2, CHAMP1, POM121, ZC3H4, TRAP1, ANKHD1, KNOP1, NASP, TRIP12, MKI67, TTN, TMEM200C, MAP4K4, EIF3D, PABPC1, HDLBP, TTF1, RBMXL1, OBSCN, LRRC59, LTB, TUBA1A, KIDINS220, TACC1, KRT6B, TPR, GNL1, GNL2, CD2AP, NAP1L1, STIL, MRPS23, CRKL, NKTR, SFPQ, WDR43, RBM33, CHCHD2, HNRNPAB, GPATCH1, CRACD, H1-2, SPG11, CALD1, VAMP3, HNRNPF, ABCF1, CCDC171, EIF3J, H4C1, VAMP5, CHMP2B, FYN, REXO4, RGPD3, HNRNPA2B1, KTN1, CLINT1, SF3B1, DDX5, ZNF148, RPL11, RRS1, KPRP, CPAP, ATXN2, LUZP1, RDX, PRP4K, ANXA2, TOP2B, NES, PPP1R12A, GTF2F2, SORBS1, HUNK, SUGT1, ZDHHC5, AHCTF1, RUVBL1, CXADR, KRT9, NIPBL, PARP1, EIF4G2, LPP, PTBP1, CTNNA1, TPX2, SNW1, PNN, RBM26, RPL23A, TENT4A, PRRC2C, CHMP4B, ZNF644, PSMC5, ULK4, H1-0, PCBP1, RBM34, KRT14, SIPA1L3, DBN1, NAT10, ARID3B, PSME3, SON, RTN4, JUN, THRAP3, PRKRA, CNN3, WBP11, ACTRT2, DDX18, STMN2, ABLIM1, SEC24B, UTP14C, RBMS1, ZYX, EIF4B, MAPRE1, H3-4, PALM2AKAP2, HNRNPA1, ADNP, RBM27, PCNP, NUP214, NOP58, ARID3A, EMSY, VAMP2, NOP56, DHX9, SPATS2L, VIL1, PPIL4, CEBPZ, MATR3, NUDC, CDCA2, FUS, CCNK, SART3, ADD1, ABCF2, CALML5, CWC15, DDX10, VDAC2, MED1, DNAH2, CPSF6, DDX21, SRP14, CTPS1, KIF4A, CNOT12, GOLGA6L9, AURKB, AGFG1, CCDC47, RIN3, LYAR, TFCP2, ZCCHC17, SERPINH1, NCAPH, KIF20B, RPL19, KHDRBS1, NSD2, PCP2, EIF3A, AFF4, CSRP1, PDLIM1, GIGYF2, FSIP2, TNXB, PQBP1, POM121C, SLU7, HDGFL2, ZC3HAV1, SMARCA4, MLLT10, EFHD1, FAU, DNAJB1, WDR72, NAP1L4, SPEN, S100A10, EIF4G1, DOP1A, ZMYND8, SRSF11, STX5, ACTBL2, RRP15, HNRNPDL, KANSL1L, RPS3A, UFD1, ADCY1, STRN3, RBM28, JUP, DCD, EIF5A, SART1, RBMS2, LARP4, YLPM1, SHTN1, H1-4, PPIG, MMS22L, LCOR, HP1BP3, UBAP2, KIAA1217, MTUS1, YAP1, LLPH, RPS2, BRD4, ZNF780A, SUGP1, RPL7A, BAZ1A, HNRNPL, LIMD1, PES1, MYH9, PRDX1, PDCD11, CHMP5, DSG1, STRAP, PLEC, CSDE1, RPLP2, SDE2, COPG1, SET, UBP1, TAF3, SMARCA5, ATP6V1A, CACTIN, RANBP2, PCBP2, EP400, PDLIM5, PPME1, POLDIP3, SRRM1, GPATCH4, TCOF1, RBM10, SUMO4, EIF3CL, PKM, CBX3, TJP2, ZC3H15, AMN, FLG2, RPL29, PCCA, CCM2L, DDX23, DDX46, DNAJC8, RSL1D1, WIZ, MAP4, EEF1A1, RIF1, RRBP1, KIAA1143, CIAPIN1, CHD1, FASN, NEB, STAU2, U2SURP, TEKT2, CRK, LIN28B, WDR87, PEX14, LCORL, SCML2, MYBBP1A, ZC3H18, SPTAN1, BAIAP2L1, ADAR, EPB41L2, KDM2A, ALYREF, BCR, CNOT11, KHSRP, DMD, STUB1, LRRFIP1, RPL13, USP14, ADD3, EPS8, TUBA1B, HNRNPC, RPS8, RAB44, MAPRE2, AKAP1, HNRNPR, FOXA1, AFDN, DDX24, FEN1, DKC1, PRRC2A, NOL8, GLYR1, ARCN1, FLNA, GRM5, DDX3X, NUFIP2, EBNA1BP2, SLC3A2, RRP1B, DDX39B, HRNR, IGF2BP1, PHIP, RPS15, RPL5, RALY, TUBA1C, LMO7, HSP90AB1, MARCKSL1, DNTTIP2, ILF3, KRT18, SYNPO, SREK1IP1, RBM6, POLR1F, DDX42, HSPA8, CHERP, CEP170, SNRNP200, DIDO1, PUF60, G3BP1, HSP90AA1, MAP3K13, DHX29, SYNM, ESF1, GNL3, CACYBP, ZC3H11A, EFHD2, GEMIN5, SAFB, JAG1, STBD1, NUP50, SORCS2, PGC, ZNF638, CENPC, KRT2, TH, MCCC1, FIP1L1, ATF3, ZNF512, RIPOR3, GOLGA5, PRKAR2A, EEF1D, TNS2, NUP88, POTEE, XRCC6, ATRX, RSF1, RNPS1, NUMA1, B4GALNT2, UTP14A, SYNCRIP, ZNF324B, STMN1, YTHDF2, PLEKHA5, NOLC1, CTNND1, SND1, MYLK, TRIM28, BAZ1B, DSC1, SAP130, GTF2E2, HMGA2, RPL30, AKAP9, HOOK2, GAREM1, SF1, SETSIP, TNRC6B, CEMP1, LRP2, YTHDF3, NUP153, IGF2BP3, KRT10, NBEAL2, EPRS1, VCAN, SCAF11, NCAM2, UFL1, PHACTR4, RPL15, NPM1, CDYL, SNAP23, POLR1G, MDC1, PTGFRN, MUC13, TAOK2, CAMK2D, RPL36A, H2AC4, KRT85, IDH1, HNRNPA3, TAF15, CKAP4, NMT1, KRT77, RPS6, SMARCA2, PGAM1, CEP55, TDRD3, NIFK, H1-1, MROH2B, TLN1, ARGLU1, CORO1B, H2AC12, DHX15, ANP32E, CTTN, LYPLA2, LSG1, NT5C3A, RPL3, PA2G4, CHD7, COPG2, STAT1, SF3A1, USP36, WWOX, PFN1, ZC3H14, PEX19, GATAD2A, CNOT2, FAM222A, SUMO1, EXOSC10, RPL6, ZFR, EIF5, UBXN4, TKTL1, CCDC50, PSIP1, ALDH3A2, HNRNPK, RBM25, PSPC1, PGRMC2, RPS27A, CDK12, FMR1, RBMX, MOCS3, RBBP6, TCN2, EPB41, H2BC12L, ZNF610, MTDH, SUMO2, STAU1, LASP1, NUCKS1, SNRPE, LBR, LIMA1, IPO13, TJP1, ZNF281, SAFB2, TMPO, PPP1R10, HMGN1, H1-10, CSTF2T, EZR, PRPF3, NUDT5, TTBK1, PPHLN1, DDRGK1, NKX2-3, SRSF5, SVIL, CNN2, BCORL1, FLRT3, BAZ2A, RPS20, C1orf35, DDX52, NELFA, RBP2, ISL2, MARCKS, CDV3, CAST, TOR1AIP1, WDR36, DSP, VAPA, BCLAF1, TOP2A, KMT2A, SHC1, FUBP1, CGN, SSRP1, IK, SRPRA, ORC2, RPL4, IGF2BP2, AHNAK, EIF5B, ZNF280C, FXR2, KRT6A, YTHDC2, RPL37, NONO, FN1, TMOD3, TWF1, KRT5, KRT8, ATP2B1, RFX5, SURF6, MDK, PYM1, EPB41L5, PDAP1, TP53BP2, KRT16, ACTG1, NOC3L, ATP1A1, UBAP2L, ENAH, PAGE5, NUCLEOLIN, SRRM2, AP3D1, ESYT1, HNRNPU, RPS10, MACF1, CAPRIN1, MAVS, CORO1C, TAGLN2, TES, HNRNPH1, MPHOSPH10, EIF2A, SSB, COPZ1, NUP98, RALYL, GORASP2, BOD1L1, CPSF7, CHD8, RBM17, HMGN2, FTSJ3, NOP2, KRT1, MAP1B, MYO1B, NACA

Column: ppat.1007467.s005.xlsx-17651_matrix-GENE
Caption: WT_BoxB_protein list.(XLSX)  Click here for additional data file
Genes (684): FN1, TENT4A, ARID3A, SYNPO, CHMP2B, CCDC171, GEMIN5, TAF3, GRM5, KPRP, RPL24, SMNDC1, CHAMP1, SAFB2, KNOP1, ZNF148, LIN28B, PLRG1, JAG1, CGN, XRCC1, ARID3B, TRIR, LARP1, POLDIP3, ZNF644, PRRC2C, LTB, DDX10, KIF4A, PRPF3, ZNF780A, MDC1, DNAJC8, RBM25, C11orf58, NOL8, AGFG1, HMGA2, FIP1L1, CALD1, CCM2L, ZNF610, CSRP1, SRRM1, WDR43, U2SURP, FAM47E-STBD1, TMPO, SRRM2, SCAF1, H1-0, ATP2B1, PES1, RBM10, EIF5B, SART3, BCR, HSPA8, FXR2, GOLGA6L9, PDE8A, CRKL, KRT1, NONO, DDX5, MTUS1, EPB41L5, CPSF6, COIL, ZNF638, YTHDF3, PLEC, RRBP1, KRT77, MYO1B, SRSF11, SPTBN1, PC, GLYR1, DSC1, STRAP, BAIAP2L1, MLLT10, NAP1L1, PRDX1, WDR87, ORC2, KRT9, FEN1, ACIN1, RPL3, DOP1A, ZFR, SAFB, SRFBP1, TOP1, YTHDF2, LASP1, TDRD3, PGRMC2, RPL30, RPL36A, RPL13, KHSRP, VAMP3, SUMO4, CEP170, SNRPE, KIF20B, CHD8, AFF4, HSP90AA1, EIF5, GNL2, DHX29, MOCS3, ACTRT2, NOP56, ARCN1, NMT1, DNTTIP2, UFD1, PLEKHA5, THRAP3, RPL37, AP3D1, ENAH, POM121, HNRNPD, EIF5A, HNRNPA0, RPS2, KRT8, CNN2, SRP14, FLG2, FYN, DDX23, PRP4K, ZMYND8, ABCF1, H1-10, NUMA1, STMN2, MED1, LPP, SSRP1, ATXN2L, PRRC2A, LYAR, SND1, ZC3HAV1, ZNF512, PCCA, COPB2, RPL11, RBP2, PHACTR4, CENPC, PPME1, HMGN2, HNRNPA1, TPR, SUMO1, PTBP1, NOP2, HNRNPL, ATP6V1A, CSTF2T, SERPINH1, ATRX, SHTN1, CNOT2, ARGLU1, COPG1, NKTR, STIL, VDAC2, LUZP1, LARP4, AFDN, SF3B2, EBNA1BP2, CHMP5, HNRNPA3, KRT2, TRIP12, KHDRBS1, FAU, DNAH2, SFPQ, CDK12, HNRNPR, HNRNPK, TPX2, STRN3, RPL15, PRKRA, UFL1, FMR1, LRP2, AHCTF1, TOR1AIP1, ATP1A3, ESF1, STAU2, UBAP2L, EIF3CL, PAPOLA, RRP1B, WDR72, HCFC1, POLR1F, DCD, SURF6, TUBA1B, NSD2, ALYREF, OBSCN, HOOK2, SMARCA5, BAZ2A, TTN, HNRNPF, MAP3K13, VAPA, PGAM1, NUDC, RPL7A, CHERP, YLPM1, SCML2, CHD7, RBM26, HNRNPDL, SNX1, TOP2B, EIF3A, PSME3, CTPS1, SNRNP200, DDX21, EPS8, ZYX, ANXA2, PDAP1, BCLAF1, DDX3X, GATAD2A, STUB1, SQSTM1, PPP1R10, PABPC1, IK, CWC15, SPG11, MYH9, SUGT1, CNN3, FUBP1, BCORL1, PHF3, RGPD3, AKAP1, DDX42, KIAA1143, NUP153, RBMX, SET, SMARCA2, SNW1, NCAM2, RPS8, RRP15, NUFIP2, CRK, PPIG, SYNM, RANBP2, ENO1, USP14, SORCS2, SRSF6, FASN, BRD4, TUBA1C, EPB41, CDC5L, NCAPH, ZC3H15, KTN1, SERBP1, YTHDC2, IDH1, FTSJ3, TARDBP, NEB, CACYBP, KIDINS220, SPATS2L, B4GALNT2, SF1, ANP32E, ULK4, TFCP2, PEX19, PTGFRN, RBM17, HNRNPAB, TAF15, ZC3H18, TEKT2, SON, H1-5, CPSF7, SVIL, PAGE5, KRT16, RPS6, MROH2B, RFC1, ZC3H14, EEF1D, CAPRIN1, DBN1, CCDC47, TTBK1, GPATCH1, ATXN2, TNS2, ABLIM1, HNRNPH1, RANGAP1, DSP, LRRC59, CD2AP, MAPRE2, RDX, TAOK2, HDGFL2, KMT2A, DNAJB1, TKTL1, SDE2, EPS15L1, GOLGA5, EXOSC10, MUC13, CKAP4, DIDO1, TOX4, ADNP, FUS, WDR36, ATF3, DDX24, RIF1, NASP, EEF1A1, VAMP5, ZNF324B, VCAN, SLC3A2, CBX2, CORO1C, TES, LCOR, SETSIP, TNXB, CALML5, GIGYF2, ZNF281, SREK1IP1, LCORL, ZCCHC17, PSIP1, USP36, SPEN, CNOT12, DKC1, SYNCRIP, PCBP2, TMEM200C, HNRNPU, PA2G4, VAMP2, LIMD1, CXADR, EIF3J, YAP1, CIAPIN1, JUN, CTNNA1, ETFA, KRT14, PARP1, H2AC1, VIM, SRSF5, EMSY, TH, RPL23A, RIN3, RSL1D1, RBBP6, FLRT3, CORO1B, DDRGK1, TSR1, RPL29, RBM34, CDCA2, C1orf35, XRCC6, IPO13, HNRNPA2B1, PEX14, SMARCA4, EPRS1, POM121C, NELFE, CPAP, DHX15, CBX3, PPP1R12A, HDLBP, RSF1, NAP1L4, MAVS, KIAA1217, LAD1, LLPH, TOP2A, RPL5, RBM28, ILF3, PNN, ANKHD1, UBXN4, MDK, CLINT1, BAZ1B, GPATCH4, IGF2BP3, MARCKS, RPS3A, HSP90AB1, PUF60, MATR3, RBMXL1, RBM33, PYM1, SAP130, CEP55, ACTBL2, TJP1, FOXA1, REXO4, CSDE1, KRT17, MYBBP1A, CHCHD2, TWF1, SSB, NT5C3A, HUNK, EIF2A, ISL2, PDLIM1, NPM1, ZDHHC5, PGC, COPG2, RBMS1, COPZ1, H3-4, TACC1, RALY, PCBP1, TP53BP2, TUBA1A, NIFK, EIF4G1, ZC3H4, HMGN1, CHMP4B, H2BC12L, MRPS23, RPRD2, FUBP3, CCT8, IGF2BP2, EZR, KRT6B, ADD1, CDYL, HRNR, JUP, PSMC5, TJP2, MFAP1, PFN1, NELFA, NIPBL, CACTIN, LRRFIP1, SPTY2D1, CRACD, SNRPA1, MAP4, STMN1, RPL19, UBA2, LSG1, ALDH3A2, RBMS2, UBAP2, MCCC1, DDX46, ABCF2, DSG1, RBM27, CAMK2D, PHIP, RPL6, MTDH, LBR, PKM, POLR1G, STAU1, POTEE, ADD3, EIF4B, RPS15, ABCD3, RPLP2, SORBS1, MYLK, RUVBL1, BAZ1A, AKAP9, G3BP1, KRT6A, CTCF, IGF2BP1, RFX5, STAT1, THOC2, EFHD2, NUP98, SRPRA, NUCLEOLIN, EIF4G2, TTF1, NAT10, PDCD11, ADAR, WBP11, RIPOR3, RAB44, PCNP, EPB41L2, H1-4, EGFR, NUDT5, ESYT1, PQBP1, NOLC1, EP400, AMN, CHD1, RALYL, LIMA1, SART1, NUP88, EIF3D, UTP14C, PPHLN1, TMOD3, TLN1, RPL4, NUP214, H1-2, MAPRE1, LMO7, C18orf21, RRS1, RPS10, NKX2-3, RBM6, AHNAK, BOD1L1, COL2A1, PDLIM5, NES, MKI67, FSIP2, SEC24B, DHX9, PRKAR2A, SCAF11, RPS20, CHD4, VIL1, TNRC6B, MAP1B, FAM222A, NACA, CXorf58, NOC3L, TCOF1, CEMP1, KRT18, HNRNPC, UTP14A, CAST, NUCKS1, GNL3, TRIM28, SHC1, SIPA1L3, SLU7, TCN2, TAGLN2, PPIL4, PCP2, CCDC50, DDX39B, SUGP1, TRAP1, UBP1, NOP58, MAP4K4, MARCKSL1, KRT85, WWOX, SF3B1, STX5, GORASP2, RNPS1, KANSL1L, EFHD1, ZNF280C, CSF2RB, LYPLA2, CTTN, FLNA, GAREM1, HP1BP3, SUMO2, S100A10, DDX52, NUP50, DMD, KDM2A, CTNND1, CDKN2AIP, GNL1, PRDX4, NBEAL2, ADCY1, H1-1, SF3A1, KRT10, CDV3, CEBPZ, ZC3H11A, A2M, MMS22L, GTF2F2, SHMT1, GTF2E2, SNAP23, RPL14, CNOT11, PSPC1, AURKB, DDX18, SPTAN1, WIZ, RTN4, MPHOSPH10, CCNK
